Paper: PMC12757643
Source: Rummagene, which extracts columns of genes from supplementary tables. Genes are given as human symbols even where the study used another organism, and not in the table's order.

Column: mmc4.pdf-0-p-FAK; mmc4.pdf-0-p-FAK_1; mmc5.pdf-0-p-FAK; mmc5.pdf-0-p-FAK_1
Genes (6): MAP2K7, HMGCR, ACTB, PTK2, RND3, AKT1

Column: mmc4.pdf-1-PMVK; mmc5.pdf-1-PMVK
Genes (8): ACACA, EBP, SQLE, MVK, TM7SF2, FASN, DHCR7, SCD
